Paper: PMC11488225
Source: Rummagene, which extracts columns of genes from supplementary tables. Genes are given as human symbols even where the study used another organism, and not in the table's order.

Column: 41598_2024_Article_74252.nxml-Table_2-Gene_symbol
Genes (9): CDK2, FBN1, FYN, GNAQ, LPCAT4, MAP1LC3B, MAPK3, PAK1, SNRPG

Column: 41598_2024_74252_MOESM3_ESM.xlsx-Table_S3-Table_S3_Top_DEGs_identified_in_the_blue_module_and_driver_nodes_identified_by_Trader_algorithm
Genes (551): ABI1, ABI2, ACSL5, ACTA2, ACTR3, ACVR1, ADAM10, ADAM17, ADAM19, ADAM28, AFF4, AHR, AKAP11, AKAP5, ANTXR2, ANXA2, ANXA7, AP2B1, AP2S1, APAF1, APOC1, APOL1, AREG, ARHGAP1, ARHGAP21, ARHGAP42, ARHGDIB, ARHGEF2, ARID5B, ARL3, ARL6IP6, ARMC1, ARNT, ARPC2, ARPC3, ARPC4, ARPC5, ARPC5L, ASPH, ASPN, ATF7, ATOX1, ATP6V0A1, ATP6V1E1, ATP6V1F, ATXN2, B4GALT5, BCL10, BGN, BHLHE41, BLTP3B, BMP2K, BNIP3L, BOLA2, BRI3, BUB3, C1GALT1, C1S, C1orf54, CACNA2D1, CALCOCO2, CALD1, CALM1, CAMK2D, CAMSAP2, CAP1, CAPNS1, CAPZA1, CAPZB, CASK, CASP3, CAST, CBL, CCDC170, CCP110, CD248, CD40, CD53, CD55, CD68, CDC27, CDC42BPA, CDC42SE1, CDH11, CDK19, CDK2, CELF2, CEP89, CERS5, CETN3, CFH, CHIC2, CHMP1B, CHMP5, CHRAC1, CIB1, CKS2, CLEC2D, CLIC1, CLIP3, CLN6, CNN2, CNOT11, COL10A1, COL1A2, COL3A1, COMMD4, COMMD7, CORO2A, CPNE8, CPSF3, CPZ, CRIP1, CSGALNACT2, CSNK1G3, CST1, CST2, CSTB, CTHRC1, CTNNB1, CTSC, CTTNBP2NL, CXCL16, CXCR4, CYB5B, CYTIP, DACT1, DCK, DCN, DCP2, DDR2, DENND3, DESI1, DGKH, DGUOK, DHFR, DIS3, DNAJC15, DNAJC7, DNTTIP2, DOCK11, DPYSL3, DST, DUSP11, DUSP3, DYNC1I2, DYNLL1, DYNLT1, EDNRA, EEIG1, EFNB1, ELK3, ELOVL1, EMB, EMP1, EMP2, ENDOD1, ENTPD1, EPS15, EPS8, ESD, ETHE1, ETV1, EVI2A, EVI2B, FAM168A, FANCI, FAS, FBN1, FCHO2, FCHSD2, FERMT1, FHL2, FIBP, FNBP1, FOXQ1, FRS2, FSTL1, FUS, FYN, GAB2, GAPDH, GBP1, GBP3, GBP4, GEMIN7, GGNBP2, GK, GLA, GLIS2, GLRX3, GMEB1, GMFG, GNAQ, GPX8, GRINA, GTF2A1, GZMM, HERC3, HEXA, HIP1, HLA-DPA1, HLA-DRA, HLA-G, HMCN1, HMGN4, HOXA2, HPS5, HSBP1, IAH1, IDS, IFI27, IFI27L2, IFNGR1, IGFBP3, IGFBP5, IGFBP6, IL13RA1, IL15RA, IL16, IL2RG, IL7, INHBA, INPP5F, IRAK3, ISLR, ITGA1, ITGB1BP1, ITGBL1, JAM3, KCTD10, KDELR1, KIAA1217, KIF23, KIF2A, KLF12, KLF5, KMT2E, KYNU, LAMA4, LAMTOR5, LAPTM5, LCN2, LDAF1, LEF1, LEO1, LGALS1, LGALS3, LGALS9B, LGALS9C, LGMN, LIMA1, LITAF, LMO7, LPAR5, LPAR6, LPCAT2, LPCAT4, LPP, LRP1, LSAMP, LSM14A, LST1, LTBP1, LUM, LXN, LY96, MAP1A, MAP1B, MAP1LC3B, MAP3K8, MAPK1IP1L, MAPK3, MARVELD1, MAX, MBD4, MCM6, MED10, MED28, MED4, METRNL, MFN2, MGLL, MGST3, MICU1, MIER1, MITD1, MLLT3, MMD, MMGT1, MMP13, MMS19, MND1, MOXD1, MPZL1, MRPL47, MRPS18A, MTCH2, MXD1, MXRA8, MYD88, MYL6, MYL9, MYO1E, NAA50, NAB1, NAP1L1, NBR1, NCOA3, NDUFA2, NECAP2, NEDD9, NET1, NFE2L2, NHS, NIN, NINJ2, NNMT, NOD1, NOP10, NPC2, NR2F2, NT5DC2, NUB1, NUFIP2, OAS1, OCEL1, OLFML2B, OMD, OPTN, ORMDL2, OSBPL10, PACS1, PAK1, PALLD, PAM16, PARP14, PARP4, PARP8, PCDH7, PDCD10, PDE6D, PDGFRB, PDLIM1, PELO, PET100, PEX11B, PFDN1, PFN1, PGM2, PHACTR2, PHF20, PHLDA1, PICALM, PILRA, PIP4K2C, PLA2R1, PMCH, PMP22, POLD4, POLR2G, POMP, PPME1, PPP1CA, PPP1R12A, PPP3CA, PRELP, PRMT2, PRPF40A, PRRC2C, PRRG1, PRSS23, PSMA3, PSMA5, PSMA7, PSMB4, PSMB9, PSMC1, PSMD1, PSMD7, PSME2, PSMG3, PTBP3, PTGES, PTGS1, PTPN12, PTPRA, PTS, PTTG1IP, PYCARD, RAB10, RAB8B, RABAC1, RAC1, RAP1A, RAP1B, RAPH1, RASGEF1B, RBM34, RBMS2, RBMS3, REEP3, RGS10, RHBDD2, RHOA, RHOG, RNASEL, RNF19B, RNF208, ROBO1, RPL35A, RSF1, RTF1, RUNX1T1, S100A10, S100A11, S100A16, SAMD9, SAMSN1, SAT1, SCAMP2, SCNM1, SDHAF2, SEC23A, SELPLG, SEMA3C, SERF2, SERTAD2, SESTD1, SFRP2, SFT2D2, SH3BGRL, SH3BGRL3, SH3GLB1, SH3KBP1, SHISA5, SKAP2, SKIL, SLBP, SLC16A4, SLC17A5, SLC35A5, SLC35B2, SLC39A13, SLC4A7, SLC61A1, SLC67A1, SLC6A6, SLC7A7, SLCO3A1, SLFN12, SLMAP, SMAGP, SMYD3, SNRNP27, SNRPF, SNRPG, SNX12, SNX27, SNX6, SNX9, SORBS1, SP1, SP140L, SP2, SPARC, SPECC1, SPIRE1, SPRED1, SPRED2, SRGAP2B, SSBP1, ST3GAL4, ST8SIA4, STAM, STAT2, STEAP1, STEAP2, STK4, STX7, SULF1, SULF2, SUMO1, SUMO2, SVIL, SWAP70, SYT11, TANK, TAOK3, TAP1, TBL1XR1, TCF4, TCF7L2, TEAD1, TFDP1, TFPI, TMEM130, TMEM135, TMEM176A, TMEM176B, TMEM60, TMEM69, TMEM87A, TMEM87B, TMEM92, TMOD3, TNFRSF1A, TNFSF13, TNIK, TOP2A, TPD52L2, TPP2, TRAFD1, TRAM2, TRANK1, TRAPPC1, TRIM14, TRIP12, TRMT112, TRPC1, TRPS1, TSPAN1, TTLL3, TUBA1B, TUBA1C, TUG1, TXN, TYROBP, UACA, UBAP2, UBE2A, UBE2D2, UBE2E1, UBE2Q2, UBE2V1, UBE2Z, VAMP3, VCAN, VCL, VEZT, WIPF1, WSB1, WWTR1, YAP1, YWHAB, ZC3HAV1L, ZEB1, ZFHX4, ZFP36, ZMYM5, ZNF521

Column: 41598_2024_74252_MOESM3_ESM.xlsx-Table_S3-Unnamed_1
Genes (30): ACO2, ACTB, AKT3, ATM, CAT, CDK2, COG3, EGR1, FBN1, FYN, GLI1, GNAQ, HBEGF, KRAS, LPCAT4, MAP1LC3B, MAPK3, MFAP1, MOGS, NCAPG, PAK1, PML, PPIG, RB1, RIPK3, RPS26, SIRT1, SNRPG, SRSF1, STUB1
